Gene lists read by software from the paper's tables and supplementary files (Rummagene). Names were converted to human gene symbols, whatever the organism studied; row order is not kept.

Genes (16): ITGB2, RPL27, TMED10, TRADD, ACYP1, HAX1, GIMAP8, ANXA11, EIF1, DAP3, TPRG1L, ALB, RPL35, RAC2, ACAP1, HPX
Column: 1471-2164-7-42.nxml--Gene_name
Caption: from duodenum tissue was reverse transcribed into cDNA, fluorescently labelled and hybridised to ovine **2**  Genes more highly expressed in the duodenum of genetically resistant animals compared to susceptibleTRADDRPL27RPL35CENTB1ALBGIMAP8HAX1SUI1FAM79ATMP21ACYP1ITGB2HPXANXA11RAC2DAP3

Paper: PMC1450279
